Paper: PMC11908587
Gene lists read by software from the paper's tables and supplementary files (Rummagene). Names were converted to human gene symbols, whatever the organism studied; row order is not kept.

Column: mmc2.xlsx-Supplementary_Table_S2-Unnamed_2
Genes (8): CXCL10, GAPDH, GCLC, GCLM, HMOX1, IFIT1, RPS18, STING1
